Gene lists read by software from the paper's tables and supplementary files (Rummagene). Names were converted to human gene symbols, whatever the organism studied; row order is not kept.

Genes (13): BCL2 PIK3CA ROS1 GLI1 EGFR RET BRAF MYC TP53 GLI2 SMO ALK KRAS
Column: tlcr-14-10-4500-supplementary.pdf-12-Gene_name

Paper: PMC12605719
